Gene lists read by software from the paper's tables and supplementary files (Rummagene). Names were converted to human gene symbols, whatever the organism studied; row order is not kept.

Genes (6): CD4, CD68, CD8A, LYVE1, NCAM1, PECAM1
Column: ADVS-9999-e23976-s002.docx-0-Marker; ADVS-13-e23976-s001.docx-0-Marker

Genes (5): ALAS1, FASN, FZD4, GAPDH, HMGCR
Column: ADVS-9999-e23976-s002.docx-1-Unnamed_0; ADVS-13-e23976-s001.docx-1-Unnamed_0

Paper: PMC13336509
